Paper: PMC9338237
Gene lists read by software from the paper's tables and supplementary files (Rummagene). Names were converted to human gene symbols, whatever the organism studied; row order is not kept.

Column: 41420_2022_1142_MOESM1_ESM.docx-1-Cumulative_Weighted_Score_1
Caption: MiR-**1**  Supplementary Material
Genes (22): AGO2, CARM1, CBX6, DBNL, FBXO28, FCRLB, HAND2, HIF1AN, MFRP, MLEC, NCOR2, NFIC, NOL4L, NUS1, PLPP3, REEP5, SIDT2, STC2, TNRC6B, ZIC4, ZNF740, ZNF865
